Paper: PMC8282350
Gene lists read by software from the paper's tables and supplementary files (Rummagene). Names were converted to human gene symbols, whatever the organism studied; row order is not kept.

Column: ABPID9-000005-036101_1.nxml--Unnamed_0
Caption: 6(b). Key genes in the highest 2% of component loading magnitudes are shown in **Table I**  Key genes and their component loadings within the first three principal components. Direction of expression fold change is given by arrows. Descriptions of each protein coded by these genes in skeletal muscle tissue are summarized from profiles in the GeneCards database.37,112PC1 (35.55%)MYH1GTNNI1MBACTN1PC2 (24.51%)MFN2MFN1AGRNCHRNA1PC3 (9.04%)DESPVALBSOX5CAPN10
Genes (11): ACTN1, AGRN, CAPN10, CHRNA1, DES, MB, MFN1, MFN2, PVALB, SOX5, TNNI1
